Source: Rummagene, which extracts columns of genes from supplementary tables. Genes are given as human symbols even where the study used another organism, and not in the table's order.

Genes (41): SMAD6, REPS1, EIF3J, ATF2, HSF1, MPC1, PTPRM, SLC27A6, JUND, RNF111, GADD45G, CDKN1A, RACK1, MAP3K4, MAPKBP1, MAP3K5, MAPK9, TPD52L1, MAPK8IP3, TMEM62, DUSP16, CCNB2, MAP2K7, PAX2, MAGED1, ELK3, DUSP19, JDP2, WDR62, PRKD1, MAP3K7, MAP2K6, GADD45B, SNCG, DUSP4, PTPRK, HSF2, SH3BP5, MAP2K4, IGF1R, MAPK8
Column: pone.0123082.s011.xls-S3_Table-S3_Table
Caption: module is represented by module 3 containing amongst others the RB1 gene (Fig 3A, **S3 Table**)  Cytoband information to Fig 3.The cytoband information of all genes in module 1, 3, 7 is given.(XLS)  Click here for additional data file

Genes (92): NRBF2, KDM5A, SENP6, PELP1, PRMT2, GTF3C2, HNRNPK, CREG1, TAF10, MORF4L1, JMJD1C, SMARCA4, NCOA4, THRB, ARID3B, AHR, SP3, MNAT1, PRDM2, PHB2, SMARCA2, SRF, MSX2, HMGB1, HEY2, UNC5CL, ESR1, CHD9, REL, TBPL1, TFEB, RB1, ASCC3, NFKBIE, BRF1, PA2G4, TAF8, HDAC2, TBP, TEAD1, TRIP4, HOPX, TFE3, RNF40, MDM2, CCNE1, GTF2B, EID1, DNMT1, TAF4, ARID4A, RXRA, ARID1B, TAF1A, RNF14, GTF2F1, ZNF451, GTF2A1, GTF3A, CCAR1, ARNT, GTF2E2, TAF5, SIRT1, RELA, PIK3R3, SNAPC1, GTF2E1, NSD1, RFXAP, SPIB, PNRC1, USF1, ASCC1, RNF4, NCOA7, GTF2F2, TAF1, NFYA, GTF2A2, TRAM2, KAT6B, RFX5, PPARA, CEBPB, MEF2A, AR, MYOG, DUT, HMGN3, HES1, RUNX2
Column: pone.0123082.s011.xls-S3_Table-Unnamed_2

Genes (15): ADAMTS1, SH3YL1, ADAM10, CCN2, NOTCH3, RUFY2, RUFY1, VEGFA, SH3D19, CCNC, DLL1, CDK8, CNKSR3, EPHA3, MAML1
Column: pone.0123082.s011.xls-S3_Table-Unnamed_4

Paper: PMC4388529
